Paper: PMC8371045
Source: Rummagene, which extracts columns of genes from supplementary tables. Genes are given as human symbols even where the study used another organism, and not in the table's order.

Column: 42003_2021_2495_MOESM2_ESM.xlsx-Up-regulated_Genes-Ensembl_Id
Caption: pRB-targeting shRNAs. This analysis identified 990 genes that were upregulated in pRB-depleted cells and **1**  Supplementary Data 1
Genes (765): ZNF432, SLC16A9, ZEB2, THOC1, CASP8AP2, OTUD1, ZNF214, OPN5, EPC1, ARHGEF33, HSPB8, MMP19, LMNTD1, NR1D2, ZNF267, AP5Z1, ENO3, PNLIPRP3, MSR1, LPAR6, FER, SAMD15, WASHC2C, SLC25A25, HYCC2, LRRIQ1, AGXT, SCN3A, CHORDC1, MOSPD2, TRPC4, MX1, IFNB1, ARRDC3, FGF18, FNIP1, ASNS, CD163, RPAP3, BIRC3, CLK1, TSGA10, CNTN5, PCBP3, GORAB, TET2, RNF19A, ZNF708, ZNF420, DENND4A, ZNF441, CEP162, ZNF28, TRIM61, ANKAR, RCSD1, HIF1A, GRIN2A, ONECUT2, RRAGD, PATL2, TNFRSF9, NOCT, BEST3, F10, PPP4R4, ZC3HAV1, ATOSA, CEP95, NOS3, FREM1, CTSE, CREB5, MYO5B, CEP295, HELQ, NUFIP1, ZNF382, CFAP251, KBTBD8, UBN2, BTG4, THUMPD2, CPEB3, FYB1, TAF1D, FNBP4, N4BP2, KITLG, GTF2H1, ZNF823, GZF1, CTH, RESF1, C21orf91, ADAP1, ZNF638, ZNF678, EFCAB6, SPTA1, DNAH6, ANKRD26, GPBP1, AMDHD1, PIK3R1, AKNAD1, CHGB, MARCHF7, RAB3IL1, KDM6A, NEDD4, IL13RA2, GPHRB, ZNF773, CH25H, SULT1C2, APLF, IL6ST, IRF6, ARRDC4, ZNF507, SCUBE2, CWC22, BAZ1A, ZNF474, HCFC2, GSG1L, MYLK3, ANO9, HDAC9, ZNF430, KMO, IFNE, REL, SIRPB2, GPRC5C, ZNF184, MAK, NFKBIE, PRR20G, ZNF235, ABAT, CIART, PRLR, RFPL4A, ZNF79, LRRC49, IRGM, XIRP2, ACTN2, ROS1, SLITRK6, ZNF700, CACNB2, ZRSR2, BATF2, PPP1R15A, TAFA3, KCNJ2, IL1A, EPC2, SPRED3, TYW1B, FOS, CEP83, ZFYVE16, CCDC66, ZNF670, REV3L, CCDC62, SDCBP, MICU3, RGPD8, SASS6, ZNF461, OSGIN1, SYT14, UPF2, NBEAL1, LRP1B, CYB5R4, ZNF484, EFCAB7, UTS2B, MAF, TAF2, MXD1, CEP170, FNDC3A, TATDN1, SLK, RANBP3L, PLSCR2, CEP290, NAV3, UNC80, LEPR, NFE2L2, CDC14A, RANBP2, STXBP3, ELFN1, TACR2, BCAS1, ARL13B, SEMA4A, ZNF615, ZC3H12D, RIT1, ADGRL4, ZNF181, LRRC39, CREBRF, RXRG, ARL14EP, CEP350, TUBE1, LRRC66, ESCO1, LCA5, RSRC2, ID2, ENAM, ODR4, IFIH1, ZNF888, GADD45A, IL36B, BIRC2, GPATCH2, FSD1L, GRIA1, GRIK2, ZNF841, DDX60L, ABCA5, XRN1, SLC8A2, VRK2, TFEC, ZNF211, ZC3H12C, ZNF765, HECTD2, KRABD5, RFX3, GEM, GNPDA1, ZNF695, SOX5, YOD1, PHIP, GPCPD1, SLC6A12, SOX30, ANGPT4, FLACC1, ZNF804A, RND1, ATP8A1, SLC1A3, MYH7, VGF, CFAP69, GRK3, AZI2, ARHGAP12, THAP6, KIF1A, HOMER1, GEN1, ZNF554, CLEC4M, MITD1, ZNF138, TRIM36, ZFP37, ITGAM, CSF3, ZSCAN12, FMN1, ZNF354A, ADCY10, LINS1, RSPH4A, LONRF3, SCUBE3, ETV7, RAD50, ZNF195, ALOXE3, SMC6, TRPM7, WASHC2A, SAMD9L, IFT88, ARAP2, ZNF23, GPR142, STXBP4, BIK, CCSER2, NBPF26, MMP13, SAT1, BAZ2B, NFKB2, TINCR, ZNF292, FAM221A, SLC12A7, SYT1, EGR3, RASSF9, ZNF92, ZNF555, ZNF782, ZNF121, ZBTB10, FERRY3, ZBTB1, AP3B2, BROX, DTX4, ZSCAN31, NFKBIB, UNC13A, KLF10, IL33R, CADM1, RAB9A, TUT7, PNOC, MYO16, KCNT2, ZNF480, DNAI3, IQUB, NPY1R, ZNF268, MCTP1, ZGLP1, NAALAD2, CCNL1, ING3, MMRN2, ASB2, FLVCR2, DLX2, NLGN3, INSC, PTGS2, ABCC9, ANKRD12, KLHL28, SFR1, FBXO30, ZNF583, SNX16, DNAH17, GPR35, DUSP8, CXCL2, BMP3, ACAN, JMJD1C, SWT1, DMTF1, WHAMM, TNIP3, HLF, THSD7A, IER2, ZMYM5, AKAP9, CEP152, ERO1B, TRAPPC8, SLIT2, FAM151B, CLCN6, SCYL2, AMY2B, C6orf58, TMC5, DUS4L, LRRC37B, LIG4, SCN11A, USP25, DCDC2C, CCNB3, UAP1L1, NOP58, HAS2, OBI1, ZNF571, TRAF1, ZC3H11D, ZNF675, THAP1, RICTOR, FAM133B, ARL4A, DZIP3, CCDC186, HUS1, ZNF436, CCDC73, BAALC, RNMT, LVRN, TOGARAM1, SLC22A1, BRCA2, C1orf162, SPAG9, ZNF624, MNDA, NEMF, PAMR1, TEX29, CCDC38, KPTN, ZNF721, FOSB, FHAD1, RFPL4AL1, ZNF44, FGG, CWF19L2, USP15, ZNF280C, KLF4, BHLHE41, CXCL11, ZNF91, GPRASP1, CPEB4, CYLD, CD300A, MMP16, NBN, ZNF761, BRAF, ASH1L, TKTL1, KNDC1, ATP6V1C1, BLTP3B, KIAA0586, PALB2, CRYM, SDK1, ZNF596, CLIC2, POMZP3, KDM7A, CRY1, PDZD2, SCAPER, C11orf65, CPEB2, VWDE, CD300LB, TPH1, PIBF1, CLK4, RC3H1, NEK1, MORC3, CEP135, INTS12, MATR3, ESF1, ZBTB6, INO80D, FRS2, TAF7L, SLC35F1, HDX, INTS6, PPIG, PLCB4, U2SURP, TAF1A, TMEM132B, CYP1A1, SLCO5A1, WDR35, VCPKMT, HAL, CCL4, FRMD1, CALHM4, SERPINE3, CSPP1, IFT56, SLC26A11, RALGAPA1, GBP6, PLEKHG1, CCDC121, TSPAN2, SETDB2, MAGI2, THAP9, POLK, RERG, ZNF254, ZFP69B, NALF1, DCAF4L1, CLHC1, LIPT1, CPNE4, C9orf72, TRIP11, SIRT1, NEK10, SCIN, CD300C, CCDC15, SCYL3, ZEB1, EGR2, SP100, PER3, PRMT9, PHC3, ZNF644, GCFC2, FANCM, LRP2, CFAP58, AHI1, FLCN, GBA3, ARC, ZNF136, CCDC181, MMP10, RAP1GAP, SLC41A2, USP53, ITSN2, MPHOSPH10, ZNF433, AFF4, AGAP9, ATF7IP2, ZNF222, PER1, KLF11, SNAPC1, CSRNP1, HMOX1, TENT2, TMEM232, RASSF8, NIPBL, KDM6B, RLF, CHIC1, PDGFA, CNOT4, ZNF107, KRT16, NFAT5, PYROXD1, CENPC, ZNF14, SRFBP1, NFKB1, RRAGC, KANSL1L, SREK1, RPGR, ZNF75A, RNF6, ARL14, PIK3C2A, HSPA4L, RADIL, USP16, CCR4, TP63, NR4A3, ARL5B, HEY1, HSPBAP1, PLIN2, NEB, ZNF845, CXCL10, CCAR1, DYNC2H1, LEKR1, KIF6, CHM, ZGRF1, ZNF10, GDAP1, BLZF1, SPATA4, PLCG2, PPFIA2, TAGLN3, GAD1, H4C14, IFNL1, LRRTM2, GBP5, IL1R1, NAMPT, NR5A2, RNASE7, TRMT13, TLK1, THSD7B, E2F7, MED13, TENT5C, FILIP1L, DDIT3, DHX29, CYP1B1, RYR2, NOL8, PLEKHG7, KCND2, LACC1, NSRP1, QRFPR, KLF15, AKR1D1, LYST, MIER1, APC, FLRT2, DDX60, DSCAM, EGR1, ZNG1B, GRHL1, ALDH8A1, LRCH2, PPM1E, ARID4B, ADPRM, C5orf34, MYSM1, FA2H, NSUN6, CEBPZ, GPR158, ATAD2B, SYNJ1, ACRBP, NEURL3, LSMEM1, ZBTB21, ADGRD1, PER2, KCNQ3, CEP295NL, C12orf60, ATF3, TIPARP, ATF7IP, SEMA3D, DCAF17, EXPH5, SETX, HRK, COLQ, ZNF597, RSPO3, SIGLEC9, CYP2J2, GAS2L3, CEP112, CCNT2, RIMOC1, HELB, CXCL3, ZNF462, CCL5, CFAP54, ANGPT2, MCF2L2, ZNF396, NR1D1, ZNF654, TYW5, RELB, TACR1, TANK, ZNF165, SCFD1, ZNF566, ZBTB43, ERCC6L2, WASHC4, PCDH9, PTBP2, BDP1, TNFAIP3, OVGP1, CMYA5, ANGPTL4, PRPF39, TTC21A, POLI, PLA2G4C, PPY, SEMA4D, LTN1, SEPSECS, INPP5D, UPF3B, CD22, SDSL, DNTTIP2, RAB37, PLA2G4A, EEA1, NOC3L, SLC30A3, ANKRD31, ZNF658, ZC3H6, DNAH7, C2orf66, PINLYP, LGALS8, DENND2C, CCDC154, MMP8, CFAP299, RPAP2, GPR37L1, GUCA1B, LCORL, NAA16, FOXN2, TEF, GOLGA4, ANKRD50, PHACTR1, MAP4K5, MYCT1, ATAD5, SPINK1, DNAJC2, ZNF697, NRXN1, BSN, DNAI4, ZFP36, ZNG1F, USP36, LRIF1, PCLO, CFAP57

Column: 42003_2021_2495_MOESM2_ESM.xlsx-Up-regulated_Genes-Gene_Symbol
Caption: pRB-targeting shRNAs. This analysis identified 990 genes that were upregulated in pRB-depleted cells and **1**  Supplementary Data 1
Genes (758): SAMD15, TET2, ARL13B, HEY1, LCA5, SDCBP, DZIP3, LRRC66, SCN3A, AP5Z1, MIER1, PCDH9, KBTBD8, GEM, RALGAPA1, CCDC38, ZNF841, LIPT1, ITSN2, ZSCAN31, FLCN, MSR1, FYB1, ASNS, CMYA5, SYT14, ZNF214, PCBP3, LRRC49, FILIP1L, SREK1, ZC3H11D, ZMYM5, HOMER1, BAALC, SWT1, HCFC2, RANBP3L, FERRY3, SPINK1, TNFRSF9, IL13RA2, LRP1B, THAP6, SLC12A7, SPRED3, TSGA10, PTGS2, GPCPD1, SCFD1, ERO1B, CSRNP1, KDM7A, AKNAD1, CIART, IQUB, EGR3, ZNF678, SULT1C2, CD300A, LMNTD1, SCYL2, CPEB3, FA2H, TRAPPC8, ZNF433, THAP1, CEP162, FLVCR2, KITLG, IFIH1, CEP112, OVGP1, GPR37L1, SETX, ZNF571, TP63, IFNE, ACTN2, NEDD4, NFKB1, KANSL1L, GRHL1, SLITRK6, ARHGEF33, INTS6, GORAB, GPRASP1, NFKBIB, ATP6V1C1, OPN5, ZNF462, ARAP2, DUS4L, DYNC2H1, USP36, LYST, ZFYVE16, ANKRD12, CWC22, CD300C, CD300LB, IL33R, INSC, FANCM, PLCG2, CEP135, PIK3C2A, LRCH2, PHIP, IER2, ZNF773, MMP10, CRY1, INO80D, CCDC181, NLGN3, FNIP1, LGALS8, CHIC1, ZNF280C, CCNT2, ZNF396, LTN1, CEP95, AHI1, AMY2B, PRPF39, ABCC9, SLC16A9, C21orf91, ZNF823, GDAP1, ZNF432, C9orf72, ZC3HAV1, CCDC15, TENT5C, SLIT2, N4BP2, CFAP54, BAZ1A, TYW1B, NEK1, RPGR, CNTN5, C12orf60, MCF2L2, FREM1, CDC14A, ZNF91, CFAP57, GTF2H1, CHORDC1, BDP1, MXD1, DDIT3, CREBRF, MAGI2, RELB, AMDHD1, GAS2L3, NFKB2, ANGPTL4, SCYL3, PPP4R4, NR1D2, SLC41A2, MYCT1, ANKAR, TFEC, ZNF654, ZNF670, GPR158, RIMOC1, CXCL3, RRAGD, ZNF597, ZNF23, ZNF436, DTX4, ARL5B, ZNF554, NEURL3, ZNF222, OSGIN1, DNAI3, PRR20G, GBA3, JMJD1C, ZGLP1, VGF, RFPL4A, LINS1, PLEKHG1, MX1, CEP170, TUBE1, ITGAM, ARL14EP, RPAP2, GPRC5C, FHAD1, TOGARAM1, BLTP3B, HDAC9, TMEM132B, CALHM4, ZNF782, RRAGC, RAB9A, BMP3, HELQ, ZC3H6, TNIP3, LRRC37B, IRF6, WASHC2C, THUMPD2, PPM1E, SDK1, AFF4, NUFIP1, ZNF211, SEPSECS, PHC3, ANKRD50, FNBP4, SCUBE2, ZNF596, IL1A, UPF2, KCNT2, ANGPT4, MOSPD2, APC, POMZP3, RSRC2, PER2, TKTL1, TYW5, CFAP69, ADCY10, FER, HLF, NALF1, MMP19, NSRP1, TTC21A, KDM6A, CACNB2, CWF19L2, REV3L, GPATCH2, LCORL, ABCA5, H4C14, TANK, THAP9, ZNF644, XRN1, EGR1, GUCA1B, LPAR6, ZNF721, TRIM61, SCN11A, LIG4, SERPINE3, ZBTB6, CEP350, USP25, TIPARP, MMP8, ZBTB21, MNDA, ZNF75A, LSMEM1, RAP1GAP, TRIM36, RIT1, RESF1, DHX29, UPF3B, ZC3H12C, GRK3, TAF1A, IFT88, NOC3L, ZNF638, ZFP36, FMN1, RNMT, ROS1, RGPD8, SPATA13, TUT7, CADM1, IRGM, RSPH4A, SIRPB2, ZNF708, SIGLEC9, MAF, CENPC, PER1, MICU3, CCL4, ANKRD31, RLF, CLK4, FSD1L, IL1R1, USP16, UNC80, BIRC2, F10, NOL8, BTG4, CPEB4, RAB3IL1, TRIP11, PINLYP, ZNF566, KLF15, NAMPT, IL6ST, CPEB2, CH25H, IFNB1, CLIC2, XIRP2, ACRBP, NPY1R, KLF4, KDM6B, SP100, NEB, MAP4K5, EPC2, ARRDC3, GPBP1, GZF1, CCSER2, NRXN1, ZNF845, RNASE7, ZNF382, ATF3, LRP2, FOS, INTS12, ARL14, GNPDA1, LEPR, TLK1, PHACTR1, HDX, LACC1, UTS2B, NAV3, C6orf58, DCAF17, SOX5, ZNF181, ZNF107, AGXT, SOX30, FRMD1, CLEC4M, DNAJC2, BRAF, CFAP58, CEP290, C5orf34, SLC1A3, GPR142, NFKBIE, PYROXD1, ZEB2, TINCR, ABAT, NR1D1, EGR2, MYO5B, ZNF430, ZFP37, SFR1, CASP8AP2, RAB37, ZNF268, LRRC39, TATDN1, RNF6, MAK, FOSB, UNC13A, WDR35, PNLIPRP3, CLK1, EXPH5, CHM, NBN, SYT1, ZNF658, KIF1A, KCNQ3, STXBP3, ZNF507, RASSF9, OTUD1, UAP1L1, SPAG9, NOP58, LEKR1, ARRDC4, DUSP8, WASHC2A, TACR1, ATF7IP, PPIG, PALB2, MORC3, ZNF136, DDX60, NFE2L2, ZC3H12D, FGF18, TEF, PPFIA2, SCIN, GPR35, ADPRM, KLF10, RNF19A, GAD1, RFX3, ZNF138, MYLK3, DNTTIP2, TPH1, CTH, SLC25A25, RAD50, SLC30A3, CD22, ZNF700, PRMT9, NBEAL1, CEP295, CTSE, MED13, ANO9, KIAA0586, ID2, NEK10, AP3B2, RYR2, GRIN2A, HMOX1, RXRG, TAFA3, AKAP9, HUS1, ZNG1B, CYB5R4, TSPAN2, BIRC3, VCPKMT, CYP1B1, ZNF92, PDGFA, COLQ, GOLGA4, EFCAB6, POLI, DLX2, CCDC62, FAM221A, DENND2C, OBI1, CEP152, PDZD2, NIPBL, NR4A3, ARL4A, BROX, LRIF1, MPHOSPH10, NOS3, HRK, DENND4A, SPATA4, ZNF624, ANKRD26, YOD1, SNX16, THSD7A, SPTA1, SLCO5A1, ZNF474, SYNJ1, TRAF1, DCDC2C, RC3H1, NSUN6, ADAP1, RSPO3, DNAH7, QRFPR, CRYM, TRPM7, CCNL1, ZNF79, USP15, CHGB, LRRTM2, ENAM, THSD7B, SCUBE3, UBN2, NAA16, ZRSR2, E2F7, WASHC4, FRS2, ZNF14, MMRN2, ZNF121, ZNF354A, KNDC1, KCNJ2, ESCO1, ZNF10, BSN, ZNF697, FLACC1, LONRF3, ASH1L, ZBTB43, KRT16, DNAI4, EFCAB7, FBXO30, DCAF4L1, RCSD1, GBP5, STXBP4, GBP6, SLC26A11, CSPP1, AZI2, PIK3R1, ELFN1, CXCL11, DMTF1, MMP16, KLF11, CYP2J2, ZNF28, PPP1R15A, REL, ZNF804A, ZNF195, BLZF1, RASSF8, CCDC121, PTBP2, ZNF165, PLCB4, MYH7, C11orf65, ZNF267, MYSM1, TAGLN3, EPC1, LRRIQ1, HIF1A, ZNF461, CEP295NL, SLC8A2, TNFAIP3, ATP8A1, CXCL2, TEX29, BHLHE41, NAALAD2, ING3, CEP83, TMC5, IL36B, ZNF484, ZNF480, ANGPT2, ZNF441, TMEM232, ATAD2B, CCDC186, PLIN2, SAT1, PAMR1, SLC35F1, KCND2, TAF2, SDSL, TAF1D, HSPB8, HELB, SLC6A12, ATAD5, SASS6, CXCL10, BIK, ALDH8A1, ZNF555, ASB2, SEMA4D, RFPL4AL1, TRPC4, ODR4, ATF7IP2, VWDE, IFT56, CPNE4, GADD45A, DNAH17, ADGRD1, CSF3, ALOXE3, KMO, ATOSA, KIF6, CCDC66, FNDC3A, BCAS1, PNOC, SEMA4A, RERG, ZNF292, CYLD, FGG, SEMA3D, ZNF254, SIRT1, U2SURP, RICTOR, PLA2G4C, ARC, MCTP1, KPTN, CCAR1, FLRT2, MATR3, GCFC2, DNAH6, AGAP9, C1orf162, PPY, CCDC154, HAS2, CYP1A1, IFNL1, SLK, TACR2, ADGRL4, ARID4B, ACAN, ZBTB10, TENT2, GEN1, ONECUT2, MARCHF7, ZNF184, HYCC2, MITD1, CEBPZ, KLHL28, POLK, HSPA4L, ZSCAN12, ARHGAP12, PLSCR2, NEMF, TRMT13, CCDC73, CLHC1, HAL, LVRN, BAZ2B, PIBF1, CCNB3, SCAPER, ZNF420, DDX60L, TAF7L, ENO3, RND1, NFAT5, ERCC6L2, CD163, PLA2G4A, PER3, USP53, ZNF615, DSCAM, CCL5, WHAMM, GRIA1, PRLR, C2orf66, VRK2, ZNF675, THOC1, ZNF695, FOXN2, RPAP3, CFAP251, NR5A2, ZNF44, ESF1, ZFP69B, FAM151B, SNAPC1, FAM133B, HSPBAP1, NOCT, RANBP2, RADIL, ZNF235, ETV7, SETDB2, ZGRF1, AKR1D1, SRFBP1, INPP5D, ZNF583, ZNF765, BRCA2, SLC22A1, EEA1, MMP13, HECTD2, CFAP299, BATF2, CNOT4, GPHRB, PCLO, CCR4, PATL2, ZBTB1, ZNF888, ZEB1, MYO16, BEST3, CREB5, SAMD9L, GRIK2, GSG1L

Column: 42003_2021_2495_MOESM2_ESM.xlsx-Down-regulated_Genes-Ensembl_Id
Caption: pRB-targeting shRNAs. This analysis identified 990 genes that were upregulated in pRB-depleted cells and **1**  Supplementary Data 1
Genes (125): PPFIA4, CD79A, FADS2, REN, MAMDC2, COL8A1, ITGB4, HNRNPA1L3, CAVIN2, PIANP, ZNF488, GALNT15, CLSTN2, GSX2, CARD16, PPL, KIF20A, TTC9, PTGES, NMU, TSPAN15, PSG4, KRT85, SAPCD2, ANG, WNT7B, NYNRIN, SLITRK5, ALPP, AIF1L, NANOS1, RGS9, MYL9, QPRT, ANKRD2, ARHGEF39, CRABP2, CPA4, GPR17, JUP, LMTK3, BMP4, USP2, VIT, ACTBL2, TMSB15C, CELSR2, KISS1, VSIR, B4GAT1, SLC12A8, CA9, PCDHGA9, SCD, HOGA1, SEMA6B, ERBB3, BST2, PLEKHG4, MXD3, IGFBP5, CDH1, CNN1, APOL1, SKAP1, LGALS3BP, ARSI, PDZD7, MPZ, PDE6A, FSTL1, BGN, NID2, IL18, GPRC5A, PIMREG, IGSF3, C1QL1, RAC2, KIRREL3, F12, DLX4, PSG5, SYNGR1, TNFSF10, PLOD1, EXTL1, KAZALD1, ADAMTS15, SLIT3, FAM20C, SERPINA9, LIPH, C22orf15, F11R, NEURL1B, LBH, CDK15, CSDC2, SPN, PDGFB, SEMA3B, SLITRK3, ZP1, HBD, SLC2A5, ZBED2, DMBT1, TRIM7, DHCR24, CD82, GPRC5B, SLC16A5, PADI1, GAS6, H4C4, KRT83, RAB26, KLHDC7B, MCAM, LMOD1, TLX2, PDGFRA, FGD2, ADA

Column: 42003_2021_2495_MOESM2_ESM.xlsx-Down-regulated_Genes-Gene_Symbol
Caption: pRB-targeting shRNAs. This analysis identified 990 genes that were upregulated in pRB-depleted cells and **1**  Supplementary Data 1
Genes (123): PIMREG, KISS1, FADS2, PPL, CDH1, F12, SLITRK3, ERBB3, PDZD7, WNT7B, TNFSF10, KRT85, ARSI, TSPAN15, CD79A, CAVIN2, RAB26, SEMA6B, MAMDC2, KAZALD1, SLC16A5, BST2, GPRC5A, KRT83, ITGB4, SLC12A8, BGN, CSDC2, SCD, MXD3, CLSTN2, JUP, RAC2, CA9, MCAM, PCDHGA9, SLIT3, TMSB15B, GALNT15, CRABP2, ANG, ACTBL2, NID2, PLOD1, NEURL1B, CARD16, SAPCD2, H4C4, HOGA1, LGALS3BP, TRIM7, CNN1, PIANP, PSG5, FAM20C, C1QL1, GSX2, SLC2A5, F11R, LMOD1, NMU, ZP1, EXTL1, MYL9, LMTK3, KIRREL3, PLEKHG4, ARHGEF39, SYNGR1, LIPH, AIF1L, NYNRIN, COL8A1, PTGES, FGD2, CDK15, USP2, PDE6A, PPFIA4, VSIR, VIT, GAS6, TLX2, ANKRD2, SLITRK5, NANOS1, PSG4, HBD, GPR17, ZBED2, SKAP1, CPA4, SERPINA9, APOL1, MPZ, SPN, B4GAT1, C22orf15, GPRC5B, REN, PDGFB, ZNF488, ALPP, FSTL1, PADI1, TTC9, IL18, IGSF3, DLX4, LBH, CELSR2, KIF20A, IGFBP5, BMP4, ADA, PDGFRA, ADAMTS15, QPRT, SEMA3B, KLHDC7B, DHCR24, DMBT1, CD82

Column: 42003_2021_2495_MOESM5_ESM.xlsx-2a-Unnamed_0
Caption: The RNA-seq data from this work can be found at GEO accession number: GSE1**4**  Supplementary Data 4
Genes (6): SERPINA9, PGK1, TPI1, RB1, IL18, ARL14

Column: 42003_2021_2495_MOESM5_ESM.xlsx-4b-Unnamed_0
Caption: The RNA-seq data from this work can be found at GEO accession number: GSE1**4**  Supplementary Data 4
Genes (16): PDHA1, ACO2, IDH3G, DLD, IDH3A, SDHB, DLST, IDH3B, SDHC, MDH2, CS, PDHB, FH, DLAT, SUCLG1, SDHA

Column: 42003_2021_2495_MOESM5_ESM.xlsx-4c-Unnamed_0
Caption: The RNA-seq data from this work can be found at GEO accession number: GSE1**4**  Supplementary Data 4
Genes (11): CTPS2, GART, ADSS2, ATIC, ADSL, IMPDH2, PPAT, PAICS, CTPS1, PRPS1, PFAS

Column: 42003_2021_Article_2495.nxml--Gene
Caption: RNA was extracted using Trizol reagent and **2**  Primers used for RT-PCR in this studyForwardRB1BADBIDBCL2BAK1CASP3CASP8ARL14SERPINA9IL18TPIPGK1ORC1SMC2SMC4MCM4E2F1CENPEACTIN
Genes (18): BID, SMC2, BCL2, ORC1, CASP8, TPI1, BAD, RB1, MCM4, BAK1, PGK1, SMC4, CASP3, CENPE, ARL14, IL18, SERPINA9, E2F1

Column: 42003_2021_2495_MOESM6_ESM.xlsx-2f-Unnamed_0
Caption: underlying figures in the main text and supplementary information are presented in Supplementary Data 4–**5**  Supplementary Data 5
Genes (6): CASP3, BAK1, BID, BCL2, BAD, CASP8

Column: 42003_2021_2495_MOESM6_ESM.xlsx-4d-Unnamed_0
Caption: underlying figures in the main text and supplementary information are presented in Supplementary Data 4–**5**  Supplementary Data 5
Genes (7): CTPS1, SOD1, IMPDH2, OASL, ADSL, ADSS2, PPAT

Column: 42003_2021_2495_MOESM6_ESM.xlsx-4e-Unnamed_0; 42003_2021_2495_MOESM6_ESM.xlsx-4f-Unnamed_0
Caption: underlying figures in the main text and supplementary information are presented in Supplementary Data 4–**5**  Supplementary Data 5
Genes (6): SMC2, SMC4, MCM4, E2F1, ORC1, CENPE

Column: 42003_2021_2495_MOESM3_ESM.xlsx-Up-regulated_proteins-name; 42003_2021_2495_MOESM3_ESM.xlsx-Up-regulated_proteins-ID
Caption: proteomics using tandem mass tag (TMT) reagent technology and the SPS-MS3 method for accurate quantification30–3**2**  Supplementary Data 2
Genes (951): REV3L, ADI1, DHRS9, AP3M1, HSPH1, PYM1, PCMTD1, TCP1, TRIM21, CXorf38, IAH1, MCC, BABAM1, ATG3, PRUNE1, LRRC42, PGM2, TAB2, N4BP1, MDP1, DUS3L, DPP9, TTLL12, LPIN2, ARHGAP1, PITPNA, CEP170, PPP2R5E, NUDT15, ZWILCH, CSK, XPO5, UBAP2L, DUSP3, SEC24A, IFIH1, COG1, UBXN7, PARP12, COG5, TRAFD1, MYL9, GTF2E2, PDLIM4, CRTC3, WDR44, DNAJC9, COPA, TXNL4B, NANS, UBE2Z, XPNPEP1, MVB12A, PRKAA1, YKT6, ADAT1, LYPLAL1, PHGDH, EHD3, UBA3, WARS1, AASDHPPT, NEK7, ARHGAP12, TOM1L1, EIF2S2, NASP, UMPS, DVL3, EXOC3, RPS6KB1, SYNRG, IFI35, PSMB10, TDRD7, KATNA1, HMGCS1, DTNBP1, IPO13, BLTP3A, GLOD4, ELP4, PTPN12, SZRD1, KTI12, VCL, YWHAE, INPPL1, WWC2, CTU2, NMT1, ARPIN, AAGAB, SMAD5, IREB2, KIF13B, MTAP, HERC6, PYCR3, CBR1, RNF113A, SMG1, DNMBP, PGLS, TRAPPC4, RAPGEF1, PPP3CA, SEC24D, ARPP19, CCT8, DYNC1H1, MB21D2, EPM2AIP1, RNF123, ELMO2, GPN2, FN3KRP, KIAA1217, CCT2, PDE5A, PARK7, GSPT1, VPS33B, SACK1D, PCLAF, FIGN, PPIAL4G, ASCC2, RTTN, ARMC6, SRGAP2, FER, EHD1, TKT, ARHGEF7, MASTL, PACS1, AP3D1, ME1, SLFN5, PM20D2, WDR4, SAE1, G6PD, EIF2A, RANBP3, ARFGEF3, RIOK3, FBXL18, TRAPPC13, ASNS, GNPDA2, DPYD, GSN, RPSA, PIN1, ATXN3, PPCS, STAT6, AKR1C3, HDHD2, VPS13D, EIF5A, SMG8, LTV1, TSNAX, DNM1L, GLCCI1, PSAT1, CERT1, TTC5, CAND2, RPS5, MDH1, BSDC1, TPT1, MPI, DDX60, PELO, MCTS1, DCTN3, RANBP1, GINS4, TBC1D9B, SPATS2, CYRIB, SRP72, SCRN3, WIPI2, SHFL, USP9X, TUBAL3, GBP1, UBXN1, SRI, NRBP1, ARHGEF10, TRIM25, VPS53, REXO2, IRGQ, MON2, LIG4, TRIM3, KPNA4, PAFAH1B2, NAP1L4, NUBP2, OAS2, RAF1, KBTBD2, ZNG1B, PCBP4, HEBP2, HERC5, RNH1, PTGR1, GAPVD1, DOCK1, POLI, CARS1, EXOC4, PAPSS1, SNRK, ISG20, STK24, RNF220, PRKD2, RUBCN, IRS2, IFT74, CNN3, PCYT1A, DVL2, WASHC2A, LATS2, PPID, GMPPB, LZIC, MAP1A, SH3BGRL, NT5C, TFG, TPI1, NAA40, TUBB4A, PA2G4, MTHFD1, TOMM34, MID1, RPL19, IFIT2, ZNRD2, PFKL, SETD7, COG8, SAAL1, RAB3GAP1, CMTR2, KSR1, COASY, DDAH1, USP18, SMS, FASN, NRBF2, CUTC, ATXN2L, PEA15, SERBP1, RAN, STMN1, AP3M2, SNX5, IDE, ASL, CCDC22, RPAP1, CHMP4A, ZC2HC1A, PTGES3, VAT1, OAS1, ENO2, MAP7D1, PGD, PEPD, DRAP1, IFIT5, DPYSL2, METAP2, AP3B1, IMPA1, HSP90AB1, TTC21B, PTPA, INPP4B, NOB1, NSUN6, IFT88, AK1, UBE2N, PAK2, TBCE, PDXDC1, UBLCP1, UBE2M, PSMG4, COMMD5, EEF1G, CACYBP, MAP1S, MT2A, RPAP3, GSTM1, UROS, HPRT1, CCDC88A, GPI, CAMK2D, GCN1, PSMB9, CSRP1, S100A6, CDKN2C, SKIC3, SEC23A, RPS2, CHORDC1, DR1, STAT1, UPP1, GART, SLK, STAT3, METTL1, PDXP, MAGED2, PCNP, TP53RK, FKBP3, MIF4GD, CNDP2, PITPNB, DHX58, SH3D19, EDRF1, CGGBP1, C11orf68, SPAG7, TPM4, PXK, RAD51, MAPK14, SERPINB8, ROCK2, RELCH, FKBP4, SH2D4A, SERPINB6, BLTP3B, ESD, CYRIA, MAPDA, EIF4A1, FABP5, DNAJC6, FLNB, VPS50, RIMOC1, AHCY, IRAK4, PLCG1, HLCS, CHUK, COPG2, TALDO1, TSLIG2, CUTA, PFN2, WEE1, AJUBA, CDC123, EEF2, HIF1AN, NAA10, PRDX6, HYI, EDF1, DOHH, PGAM1, CFAP298, RSU1, SDSL, GPHN, TBC1D8B, TBCA, NEDD1, LDHB, ACP1, DDX19B, IFT80, GAB2, ROGDI, ZSWIM8, DCPH1, PDAP1, GAMT, AMPD2, AP5Z1, PFDN1, PLEKHA2, ADISSP, CBR3, SPIRE1, YTHDF1, UBE2D3, DSTN, GMNN, UCHL1, GRB10, USO1, HDGF, VPS25, GDI1, BLOC1S3, LSM1, AP3S1, TRIP13, BDH2, MYL6B, NHEJ1, LDHA, NUBP1, GCLC, DPYSL3, LAP3, TFCP2, TUBGCP3, TTI1, NQO1, VPS35L, CLIC4, GSTZ1, IFIT3, HPS5, EML2, SEC31A, PSPH, MAST4, TAGLN2, TRIP4, CCDC25, PRKAA2, GLTP, USP14, NAE1, EHD4, ASMTL, ATIC, CDC37L1, AK6, UBE2V1, MYL12B, MINDY3, HAUS1, IPO11, SAMHD1, VARS1, BCAT1, NPEPPS, COTL1, CUEDC2, KCMF1, MAP3K2, CC2D1A, DYNLRB1, PLPBP, COPZ2, VPS16, ZFYVE26, CCDC91, MTMR12, RPL22, PARP9, CCT5, RNF114, DCUN1D5, SH3KBP1, RABGAP1L, AHSA1, PPP2R5B, COG4, SMYD3, TXN, AKT1, OXSR1, RNASEH2A, PFDN6, GMPR, TAGLN3, FSD1, SEC23IP, CDC34, L3HYPDH, RPS6, AHCYL1, RNF14, CUL2, UBA1, RECQL, TSC2, ZYX, TSC1, SEC23B, CSRP2, DCTN1, DCTPP1, FHL3, STAT2, GMPR2, ARCN1, CDV3, GALK2, BTF3L4, FLNC, ALG13, KCTD9, IGBP1, PLIN3, PTK2, PGM1, DENR, MTMR3, PAXX, TBC1D2, AACS, DYM, WDFY3, NAA50, PDCD4, PFKP, CLIC1, CAST, TRAPPC1, MAPK3, PACSIN2, CRK, CHMP7, PRKRIP1, PRDX2, HSF1, UBE2L6, ADSS2, MPST, RPL36A, NT5DC1, NMI, TSC22D4, PPM1F, IDH1, PDRG1, CSTB, AVEN, USP25, DMXL2, SH3GLB1, CASP4, DUS1L, NIBAN2, GFPT1, PITHD1, ARHGDIA, ANP32B, TRIM38, SH3GL1, APBB1IP, GSTT2, GATD1, GSDME, ECPAS, NAP1L1, CDKN2A, NME1, NAB2, NDRG1, NTPCR, DPH1, THOP1, GALE, PPME1, MVP, PRTFDC1, DCUN1D1, TATDN1, TRIM2, SURF2, SWAP70, TXNDC17, RPS11, PRKACA, ANKRD44, SNX2, DNAJC2, WASHC4, ARL2BP, NAA38, FOXO3, DDX60L, RABGAP1, PGK1, NQO2, CBLB, OTUB1, TBC1D22A, CAMK2G, PSMB8, PAPSS2, ZNFX1, VPS33A, PREP, GAPDH, PAK1, TUBA1B, EIF2AK4, NGLY1, WASHC2C, NAA16, NSMAF, PPP6R2, GSTP1, OPTN, NHLRC2, PLA2G4A, ADSL, UBFD1, SASS6, VIPAS39, EIF5, USP47, STK17A, MCRIP1, IGHMBP2, VAC14, WDR45, FDPS, DCP1B, SMYD4, CIAPIN1, UCK2, DBI, PXN, PFKM, SNX1, TTC4, DBNL, OASL, MOCS3, IFI16, BLVRA, ANKRD28, FHIP2A, VPS4B, IPO7, UBA6, XPOT, ASPSCR1, TUBA1C, FAH, MAPKAP1, TUBB3, UBA2, RNF213, ANXA5, VPS35, NACA, ACTR1A, UGDH, CNN2, DOCK7, TTC28, TUT7, CBS, UCHL3, AKT2, SNX8, MYH9, HPF1, LTN1, BCCIP, HMGB2, LYSMD2, PSMF1, TP53I3, AK5, TBCEL, TRIR, PHPT1, ACSS2, RAPH1, MAT2A, FAM50A, SMG6, PFN1, PYGL, EML3, HPS6, NEK9, PAIP1, CMTR1, PDCD10, UAP1L1, PEBP1, CLASP2, ANXA7, ADH5, WDR47, GINS1, GBE1, KIF2A, PUDP, PIH1D1, PSMD5, FMR1, RFK, MAP3K7, GCLM, THTPA, OSGEP, NECAP1, EIF2AK2, TSSC4, NADK, DNM2, STAT5B, PSMG2, ADK, NMT2, ACTR10, LRRC47, ARHGAP18, TBCB, WDR19, APIP, PGM3, BAG3, UBA5, ACBD6, HEMK2, GNL1, MALT1, PARP4, CARM1, RBCK1, GOT1, SUB1, VBP1, CTTNBP2NL, SEC13, RWDD4, UGP2, COMMD9, PDCD2L, TGM2, SH3GLB2, ERF, PSME2, PCMT1, NSFL1C, ARIH2, USP5, DYNC1I2, PIKFYVE, RPE, GLRX3, TRPC3, WDSUB1, BRCC3, GRB2, BKGD, CLIP2, UBE2K, PPP1R37, ILKAP, FAM107B, PHKA2, OAS3, CCDC186, NHERF1, PPIA, URI1, COG3, MLKL, STK39, VPS29, TSC22D1, GMPPA, NCOA7, DENND3, IFT22, ABCE1, RPS17, MAPK8, UBA7, FGGY, PBK, PRKAG2, LIMK1, RLIG1, CAMSAP1, GNPDA1, COG7, AHR, AARS1, HSPA4L, RIGI, HINT1, YWHAQ, ARFGAP2, CSE1L, PAPOLA, AAMP, SPATS2L, HSP90AA1, IRF9, TARS1, DIS3L2, SMYD5, ANP32E, AAK1, CTPS2, SBDS, PARP10, MAT2B, LTA4H, LZTFL1, ZYG11B, PRRC1, FEZ2, EIF4B, PKM, ARHGEF18, NUDCD2, SNX12, CFDP1, USP13, NUDCD1, UBE2F, VPS18, THADA, COMMD8, SH3BP1, FIG4, C7orf25, DPP3, UBE2E1, UROD, TRAPPC8, TRMT11, NAPA, FARSB, TGS1, GMPS, NT5C2, NAMPT, DNAJB1, YARS1, SAMD9, C14orf119, RAD23A, GSTO1, OARD1, PMM1, MAPK1, UBE2O, TMEM263, GSK3A, PDCD5, RGS10, SOD1, ADPRS, MAPRE1, IFIT1, VPS52, CHMP1A, ACOT7, SAMD9L, PAIP2, PLEKHA8, MIF, UBR4, SLC43A3, FBXO30, NME7, EHBP1L1, GSTM3, DCP1A, TRAF1, PFDN2, GTF2F2, PDE1C, APEX1, BRAP, THYN1, CRBN, ANXA1, YWHAH, MRTFA, CTPS1, TUT4, CFL1, PSME1, PTGR2, AKR1A1, ATG7, IFT27, FAM114A2, ST13, EEF1A1, GLRX, RPLP1, CCDC43, TES, BCL10, DYNC1LI1, CAPN7, ARHGAP29, TRIM34, TATDN3, ISG15, GMFB, CAPN1, EEF1B2, PFKFB2, PMVK, NADSYN1, CDK6, SPAG9, PPP2R2A, PDPK1, ELOB, KIF1C, PPP1R7, EVI5L, RNPEP, DCTD, FBXO9, APAF1, PGM2L1, KLHDC4, FHOD3

Column: 42003_2021_2495_MOESM3_ESM.xlsx-Down-regulated_proteins-name; 42003_2021_2495_MOESM3_ESM.xlsx-Down-regulated_proteins-ID
Caption: proteomics using tandem mass tag (TMT) reagent technology and the SPS-MS3 method for accurate quantification30–3**2**  Supplementary Data 2
Genes (279): SLC35A3, SLC39A10, SAP18, SORT1, DPY19L4, SPOUT1, MT-ND5, DAPK1, ZBTB10, SMPDL3A, MRM3, MRPL2, CEBPZOS, UBAC2, RREB1, ALAS1, KNL1, CDCA5, ATP5MF-PTCD1, MRPL28, ENTPD4, FAS, PRDX3, ZNF280D, CDCA7L, TFAM, RB1, EBP, NCAPG2, TMEM147, SLC25A5, PHC1, TRMT61B, DAAM2, ETFB, VTN, ZNF592, MIS18BP1, CDK5RAP3, TMEM87A, KHDRBS1, ASH1L, GRPEL2, NDUFB8, BOP1, ATAD2, TXNDC11, EXTL3, BRIX1, TMEM161A, ALDH1B1, ERBB2, ARG2, ENDOG, CFAP161, ANTXR1, APMAP, CDCA8, ZHX1, UQCC1, FASTKD1, UBXN8, NSUN4, UTP3, GTF2H3, ADAM12, UBE2G2, DIPK1A, CAV1, CTR9, CENPT, MRPL39, MRPL49, REEP5, SHROOM3, MTREX, PATZ1, SERINC3, SNRPB2, PRELID1, ATAD3A, TGFBI, KIRREL3, NACC2, NIFK, BIRC5, ABHD10, PLBD2, RBM12B, PLGRKT, TRAM2, TMX4, CDK5RAP1, CMC2, RAB32, HHIP, YTHDC1, SEC11C, SLC61A1, TMTC3, TRIM24, BOLA3, ZNF574, CHAF1A, SUV39H1, PPT1, NOL7, FAM20B, MRPL20, POLR1B, KIF4A, CBX2, CBX5, SERPINC1, LOXL1, MRPL10, SPRY4, ARHGAP23, PPRC1, TSPAN10, TEAD1, WFS1, CCDC86, NDUFV1, KIF18A, PKMYT1, SHCBP1, TMED9, SUMF1, SCAMP3, TTF1, UHRF1, COL13A1, HACD3, HTRA1, SLC35B2, GPATCH4, PRP4K, ECI2, ZBTB45, ZMPSTE24, SLC26A2, LPGAT1, PES1, SEMA4B, LMBR1L, MICOS13, TADA3, SNRPB, UNC119, FADS3, RNGTT, FASTKD2, ATP11A, RAB4A, WDR76, OSGEPL1, VMA12, H4C1, DAP3, TIMM23, MAN1A2, COXFA4, MRPL47, SNRPE, NSA2, ZBTB38, PINX1, MGST1, PEF1, CTSC, ARSA, AATF, MLF2, SNTB1, SLC25A30, SLC6A15, STX1B, GRSF1, ELL2, PRR11, OAT, DDX21, KRI1, ATP5F1E, STX10, BEND3, GRPEL1, SCPEP1, OPA1, MIGA1, GOLM2, GPAT4, JAM3, MTERF3, RBMX2, DDX50, TECR, MBD1, ALG8, WNT5B, PARP16, NUP50, ZBTB1, CHLSN, SCD5, MCAM, PDHA1, AFF1, IDH3B, CALHM5, FAM234A, SLC25A15, MTFMT, HTRA2, TRHDE, JAGN1, RBM34, GLA, NOM1, VMA21, COQ5, TOMM22, DSEL, HSDL1, RBM19, SATB2, MRPL4, RACGAP1, THBS1, RAB3B, CENPE, BPNT2, SYF2, MPHOSPH8, CTSB, ADPGK, RAB2A, MRPL45, TIMM8B, TXN2, RRP9, KIF20A, SLC19A1, UNG, MRPL12, GGH, SLC25A6, BCAT2, PRCP, LCOR, ABCB6, TARS2, MYRF, MAN2B1, TXNRD3, TXNDC15, SREBF2, AUP1, TCTN3, ZDHHC3, MEN1, HNRNPA3, FUNDC2, TOMM40L, ATP6V0A4, ARMCX2, CDIPT, PTGFRN, LLPH, MKI67, TOP2A, CEBPZ, TPCN1, VARS2, CASP8AP2, ZBTB20, HEXA, ANKRD61
